Paper: PMC9092218
Source: Rummagene, which extracts columns of genes from supplementary tables. Genes are given as human symbols even where the study used another organism, and not in the table's order.

Column: fonc-12-875521.nxml--Gene_symbol
Caption: names, abbreviations, as well as their functions for these hub genes are tabulated in **Table 1**  Functional roles of 12 hub genesKIF20AAURKABUB1BRRM2KIF11MAD2L1CCNB1RFC4NCAPGCCNB2MCM6CHEK1
Genes (12): AURKA, BUB1B, CCNB1, CCNB2, CHEK1, KIF11, KIF20A, MAD2L1, MCM6, NCAPG, RFC4, RRM2
